Paper: PMC12533817
Source: Rummagene, which extracts columns of genes from supplementary tables. Genes are given as human symbols even where the study used another organism, and not in the table's order.

Column: bb-2025-12100.nxml-Table_1-Proteins
Genes (7): FUS, GRN, SOD1, TARDBP, UBQLN2, VAPB, VCP
